Paper: PMC11257874
Gene lists read by software from the paper's tables and supplementary files (Rummagene). Names were converted to human gene symbols, whatever the organism studied; row order is not kept.

Column: fvets-11-1405355.nxml-Table_1-Primer_name
Genes (6): FGF21, KRT2, LHX2, NOTCH1, RAC1, VEGFA
